Paper: PMC12225152
Gene lists read by software from the paper's tables and supplementary files (Rummagene). Names were converted to human gene symbols, whatever the organism studied; row order is not kept.

Column: jbra-29-02-0258.nxml-Table_4-Gene
Genes (146): ABCA3, ABCA4, ACADM, ACADS, ACADSB, ACADVL, ACSF3, ADA, AGL, AGXT, AHCY, AHI1, AIPL1, ALDOB, ALG1, ALG12, ALG3, AR, ARSA, ARSB, ASL, ASS1, ATM, ATP7B, BCHE, BTD, CAPN3, CBS, CEP290, CERKL, CFTR, CHST6, CLCN1, CLN3, CNGB1, CNGB3, COL4A3, COL7A1, CPT2, CRB1, CTNS, CYP1B1, CYP21A2, CYP27A1, DBT, DCLRE1C, DHCR7, DMD, DNAH5, DOK7, DUOX2, DYSF, EIF2B5, ETFDH, EYS, F11, FAH, FANCG, FH, FIG4, FMR1, G6PD, GAA, GALC, GALE, GALNS, GALT, GAMT, GBA1, GBE1, GCDH, GDAP1, GFM1, GJB2, GLA, GNPTAB, GNRHR, GRHPR, HADHA, HBA1, HBA2, HBB, HEXA, HEXB, HGSNAT, HOGA1, HPD, IDUA, IVD, LHFPL5, LOXHD1, MEFV, MMACHC, MPDU1, MPI, MTHFR, MVK, MYO15A, MYO7A, NLRP7, NPC1, NPC2, NPHP1, NR2E3, OCA2, OTOF, PAH, PCCA, PCDH15, PEX12, PKHD1, PMM2, POLG, POLR1C, POMT1, PROP1, RAG2, RARS2, RDH12, RPGRIP1L, SAG, SBDS, SCN2A, SCO2, SERPINA1, SGCA, SGSH, SH3TC2, SLC12A3, SLC22A5, SLC26A2, SLC26A4, SLC6A19, SMN1, SMPD1, SPG11, SPG7, ST3GAL5, SUMF1, TMPRSS3, TPP1, TRDN, TREX1, TYR, UGT1A1, USH2A

Column: jbra-29-02-0258.nxml-Table_5-Gene
Genes (117): ABCA4, ACADM, ACADS, ACADSB, ACADVL, ACSF3, ADA, AGL, AHI1, AIPL1, ALDOB, ALG12, ALG3, AR, ARSA, ARSB, ASS1, ATM, ATP7B, BCHE, BTD, CAPN3, CBS, CEP290, CERKL, CFTR, CHST6, CLCN1, CNGB1, CNGB3, COL4A3, COL7A1, CPT2, CYP1B1, CYP21A2, CYP27A1, DCLRE1C, DHCR7, DMD, DNAH5, DOK7, DYSF, FAH, FANCG, FH, FIG4, FMR1, G6PD, GAA, GALC, GALE, GALNS, GALT, GAMT, GBA1, GCDH, GDAP1, GFM1, GJB2, GLA, GNPTAB, GNRHR, GRHPR, HADHA, HBA1, HBA2, HBB, HEXA, HGSNAT, HOGA1, IDUA, IVD, LOXHD1, MEFV, MMACHC, MPDU1, MTHFR, MVK, MYO15A, NLRP7, NPC1, NR2E3, OCA2, OTOF, PAH, PCCA, PCDH15, PEX12, PKHD1, PMM2, POLG, POLR1C, POMT1, PROP1, RPGRIP1L, SAG, SBDS, SCN2A, SCO2, SERPINA1, SGSH, SH3TC2, SLC12A3, SLC22A5, SLC26A2, SLC26A4, SMN1, SMPD1, SPG11, SPG7, SUMF1, TMPRSS3, TRDN, TREX1, TYR, UGT1A1, USH2A
